Paper: PMC9120070
Source: Rummagene, which extracts columns of genes from supplementary tables. Genes are given as human symbols even where the study used another organism, and not in the table's order.

Column: 41467_2022_30437_MOESM4_ESM.xlsx-S3f-Unnamed_0
Genes (5): CCL2 IL17A IL4 IL5 IL6

Column: 41467_2022_30437_MOESM4_ESM.xlsx-6c-Genes-1st_replicate; 41467_2022_30437_MOESM4_ESM.xlsx-6c-Genes-2nd_replicate
Genes (1301): AAAS AACS AARS1 ABCA13 ABCA2 ABCD1 ABCF1 ABCF2 ABCG1 ABI1 ABRACL ACAA2 ACACA ACAD11 ACADL ACADVL ACLY ACOT7 ACOT8 ACOX3 ACP1 ACSL5 ACTL6A ADAR ADGRL4 ADH5 ADK ADPGK ADRM1 ADSS2 AGA AGFG1 AGK AGO2 AGPS AHCYL2 AHSA1 AIMP2 AIP AK2 AKAP13 AKAP8 AKAP8L AKAP9 AKR1B1 ALG2 ALG5 AMBRA1 ANAPC5 ANKFY1 ANKRD44 ANP32E ANXA11 ANXA2 ANXA5 ANXA6 AP1B1 AP2A2 AP2S1 API5 APMAP APOOL ARCN1 ARF4 ARF5 ARF6 ARGLU1 ARHGAP11A ARHGAP30 ARHGAP45 ARHGEF1 ARHGEF6 ARIH1 ARL1 ARL3 ARL8A ARL8B ARMC10 ARPC1A ARRDC1 ATL2 ATL3 ATP12A ATP1B3 ATP5F1D ATP5ME ATP5MG ATP5MK ATP5PB ATP5PF ATP6AP1 ATP6AP2 ATP6V0A1 ATP6V0D1 ATP6V1A ATP6V1E1 ATP6V1G1 ATP6V1H ATP8A1 ATXN10 ATXN2 ATXN2L AUP1 AZI2 BABAM1 BAG2 BAG3 BAG6 BAK1 BANF1 BAX BCAP31 BCKDK BCLAF1 BIN2 BLMH BLTP1 BOD1L1 BOLA2 BRD4 BRI3BP BROX BTF3 BUB1B BUB3 BZW1 BZW2 C1QC CACYBP CALCOCO1 CAND1 CAPN1 CAPN2 CAPNS1 CARM1 CARS1 CASP1 CASP3 CAST CAT CBFB CBX3 CCDC127 CCDC6 CCDC69 CCDC88B CCNB1 CCNT1 CCS CD2BP2 CD4 CDC37 CDC42BPA CDC50A CDC5L CDK1 CDK12 CDK20 CDK4 CDO1 CDS2 CDV3 CEACAM16 CELF2 CEP72 CERS2 CHCHD6 CHMP1A CHMP2B CHMP3 CHMP5 CHMP6 CHORDC1 CIAO1 CIAO2B CIAPIN1 CIP2A CISD1 CISH CKAP5 CLASP2 CLDND1 CLIP1 CLNS1A CLPP CLPTM1 CLUH CMIP CMTR1 CNDP2 CNOT1 CNPY2 CNTRL COBLL1 COL6A1 COMTD1 COPB2 COPE COPS2 COPS3 COPS5 COPS6 COPS8 COQ9 CORO7 COX5B COX6A1 COX7A2 COX7C CPNE3 CPNE9 CPOX CPSF3 CPSF6 CPT1A CRELD2 CRKL CS CSK CSNK1A1 CSNK1D CSNK2A1 CSNK2B CSTB CTPS1 CTSB CTSC CTSD CTSZ CUEDC1 CUL1 CUL2 CUL3 CUL5 CWF19L2 CYB5R3 CYC1 CYP51A1 CYRIB DAD1 DAP3 DAZAP1 DAZAP2 DBI DCAF7 DCAF8 DCP1A DCTN2 DCTN6 DCUN1D1 DDA1 DDX18 DDX19A DDX24 DDX31 DDX39A DDX39B DDX3Y DDX41 DDX42 DDX46 DDX6 DEGS1 DHCR24 DHRS1 DHRS13 DHRS7B DHX8 DIAPH1 DIS3 DISP2 DKC1 DLGAP5 DNAJA3 DNAJA4 DNAJB1 DNAJB6 DNAJC11 DNAJC2 DNAJC3 DNAJC7 DNAJC8 DOCK10 DOCK6 DPM3 DPY30 DRG1 DST DSTN DYNC1I2 DYNC1LI1 DYNLT1 EBP ECD ECI1 ECPAS EDC4 EED EEF1D EFCAB5 EHD1 EIF2A EIF2S1 EIF2S2 EIF3A EIF3C EIF3D EIF3E EIF3H EIF3K EIF4A3 EIF4B EIF4E EIF4G2 EIF4G3 EIF4H EIF5B EIF6 ELMO1 ELOVL5 EMC1 EMC2 ENDOD1 ENDOG ENO3 EP300 EPB41L2 EPS15 EPS15L1 ERLEC1 ERLIN1 ERLIN2 ERP44 ESD ETF1 EXD2 EXOC4 EXOC5 EXOSC10 EXOSC5 EXOSC7 EXOSC8 EZR F2 FABP5 FAF1 FAF2 FAM107B FAM120A FAM162A FAM177A1 FAM184B FAM193B FAM76B FARSA FARSB FASTKD4 FAU FBL FBLL1 FBXO34 FBXW11 FEN1 FH FIP1L1 FIS1 FKBP15 FKBP1A FKBP2 FKBP3 FKBP8 FLAD1 FMNL1 FMNL2 FMR1 FNBP1 FUBP1 FXR1 FXR2 GAA GABARAPL2 GALK1 GALNT12 GAN GART GATA3 GCLM GCN1 GCSAM GDI2 GEMIN2 GEMIN6 GEMIN7 GET3 GFPT1 GHITM GIGYF2 GIMAP1 GIMAP8 GIPC1 GIT2 GLG1 GLO1 GLS GLUD1 GLUL GMFB GMNN GMPS GNA13 GNAI3 GNAS GNB1 GNG12 GNG2 GNL3 GNPAT GNPTAB GOLGA2 GOLIM4 GOSR2 GOT1 GPC1 GPD1L GPD2 GPI GPX4 GRB2 GRID2 GRK2 GRPEL1 GRSF1 GRXCR2 GSPT1 GSR GSTO1 GSTP1 GTF3C1 GTPBP1 GUK1 H1-0 H1-2 H1-3 H1-4 HACD2 HACD3 HACE1 HADH HADHB HAGH HAX1 HCCS HDDC2 HDGF HDLBP HERC2 HERC4 HIBADH HIC2 HINT1 HIP1R HK1 HM13 HMGB1 HMGCL HMGCS1 HMGN2 HMMR HMOX2 HNRNPC HNRNPUL1 HNRNPUL2 HP1BP3 HPRT1 HS2ST1 HSD17B12 HSD17B4 HSDL2 HSPA14 HSPA4L HTATIP2 IARS1 IARS2 IBTK IDE IDH1 IFIH1 IFIT1 IFITM2 IGBP1 IGSF8 IKBKG IKZF1 IL10 IL10RB IL2RA IL2RG IL4R ILF2 ILF3 ILKAP IMMT INPP5D IPO11 IPO7 IPO9 IQGAP2 ISG15 ISG20 ISOC1 ITGAL ITGB2 ITGB3 ITGB7 ITM2A ITM2B ITM2C ITPR1 ITPRID2 ITSN2 JAK1 JMY JPT1 JUP KALRN KCNIP3 KCTD10 KCTD19 KCTD5 KDELR2 KDSR KEAP1 KGD4 KIF11 KIF22 KIF23 KIF2A KIF2C KNSTRN KPNA2 KPNA3 KRT1 KRT10 KRT13 KRT17 KRT2 KRT4 KRT5 KRT72 KRT73 KRT77 KRT79 KTI12 KTN1 LACTB LAGE3 LAMB1 LAMP1 LAMP2 LAMTOR1 LAMTOR3 LAMTOR5 LAP3 LAPTM5 LARP4 LAS1L LAT LCP2 LGALS7 LGALS8 LIG1 LIMD1 LMAN1 LNPEP LONP2 LPXN LRPAP1 LRRC59 LRRC63 LRRK2 LRRTM2 LRWD1 LSM12 LSM8 LUC7L3 LYPLA1 LYPLA2 MAD2L1 MAGT1 MAN1A2 MANF MAP2K3 MAP3K19 MAP4 MAP4K1 MAP4K4 MAP7D1 MAP7D3 MAPRE2 MARF1 MCF2L MCFD2 MCM2 MCM4 MCTP2 MDH1 ME1 ME2 MED22 MELTF MEMO1 MEPCE MESD MFAP4 MFGE8 MIB1 MICOS13 MIMS1 MINDY1 MITD1 MOGS MON2 MORF4L2 MPP2 MRPL12 MRPL37 MRPS23 MRPS30 MRPS35 MRPS7 MRPS9 MRTO4 MSH2 MSH3 MSH6 MSMO1 MSTO1 MT-ATP6 MT-ATP8 MT-CO3 MTAP MTFR1L MTMR3 MTMR4 MTPN MTSS1 MTX1 MTX2 MVB12B MYCBP2 MYDGF MYEF2 MYG1 MYL6B MYL9 MYO9B MYT1L NAF1 NAMPT NANS NAP1L4 NAPA NASP NAXE NCAPD2 NCAPD3 NCAPH NCK2 NCKAP1L NCLN NDFIP1 NDFIP2 NDUFA10 NDUFA13 NDUFA2 NDUFA5 NDUFA6 NDUFA9 NDUFS1 NDUFS2 NDUFS3 NDUFS6 NDUFS7 NDUFV1 NDUFV2 NEDD8 NEFL NEK7 NEK9 NFIL3 NHLRC2 NIBAN1 NINL NMT1 NOB1 NOLC1 NOMO1 NOP16 NOP2 NOTCH1 NOTCH2 NPEPPS NPM3 NR3C1 NRDC NSA2 NSDHL NSF NSUN5 NT5C NT5C3A NUCB1 NUCB2 NUDCD2 NUDT21 NUFIP2 NUP107 NUP133 NUP160 NUP188 NUP210 NUP214 NUP35 NUP43 NUP50 NUP54 NUP62 NUP88 NUP98 NUSAP1 OFD1 OGFR OPA1 ORMDL3 OS9 OTUB1 OTULINL P2RY14 PABPN1 PACSIN2 PAFAH1B1 PAK2 PALM PANX1 PARP12 PARP14 PARVG PBDC1 PCBP1 PCCA PCK2 PCM1 PCNP PDAP1 PDCD5 PDCD6 PDHX PDK3 PDLIM2 PDLIM5 PDS5A PDZD4 PEBP1 PELO PELP1 PES1 PEX11B PFAS PFDN2 PFKL PFKM PGAM5 PGD PGLS PGRMC2 PHPT1 PHYH PI4K2A PICALM PIEZO1 PIGS PIGT PIGU PIK3CB PIK3R2 PIK3R4 PIN1 PIN4 PIP4P2 PITRM1 PLAA PLCD4 PLEKHG5 PLIN3 PLP2 PML PMPCA PMPCB PNPT1 POLA1 POLD2 POLDIP3 POLE POLR1G POLR2B POLR2E POLR2H POLR2J POM121 PON2 POR PPID PPIH PPIL1 PPL PPM1F PPP1CA PPP1CB PPP1CC PPP1R21 PPP1R7 PPP2R1B PPP2R5A PPP3CA PPP4R2 PPP5C PPP6C PPP6R1 PPP6R3 PRAF2 PRDX4 PRDX5 PREB PREP PRKAR2A PRKAR2B PRKCQ PRKRA PRMT5 PRNP PRPF3 PRPF31 PRPF4 PRPF40A PRPF6 PRPS1 PRPS2 PRPSAP1 PRPSAP2 PRRC1 PSAT1 PSIP1 PSMA1 PSMA2 PSMA3 PSMA4 PSMA5 PSMB10 PSMB2 PSMB4 PSMB6 PSMB8 PSMB9 PSMC1 PSMC4 PSMD10 PSMD12 PSMD13 PSMD14 PSMD4 PSMD5 PSMD6 PSMD8 PSMD9 PSME2 PSME3 PTBP3 PTCHD3 PTGIR PTGR3 PTPA PTPN18 PTPN6 PTPRZ1 PUF60 PURB PYHIN1 RAB1B RAB21 RAB27A RAB27B RAB32 RAB35 RAB3D RAB5C RAB7A RAB8A RAB8B RAB9A RAC2 RAD23A RAD50 RAD54L2 RAE1 RALY RANBP3 RARS2 RASAL3 RASSF2 RBBP4 RBBP6 RBBP7 RBBP8 RBM10 RBM17 RBM25 RBM39 RBM5 RBM8A RBPJ RCC2 RCSD1 RDX REEP5 REPS1 RETREG3 REXO2 RFC1 RFC2 RFC3 RFC4 RFTN1 RGS19 RHEB RHOA RHOF RIC8A RIGI RIOX2 RMDN3 RNF115 RNF2 RNF7 RP2 RP9 RPA2 RPA3 RPIA RPL22 RPL35 RPL36 RPL37A RPLP1 RPS12 RPS27 RPS27L RPS29 RPS5 RPS6KA1 RPS6KA3 RPTOR RRAGA RRAS2 RRM2 RRP1B RRP7A RRP9 RSL1D1 RTF1 RTN3 RTN4 RTP4 RTTN RUNX3 S100A4 S1PR4 SACM1L SAMD1 SAMHD1 SAMSN1 SAR1B SARNP SARS2 SART1 SASH3 SCAMP3 SCARB2 SCD5 SCFD1 SCIN SCP2 SCPEP1 SCRIB SDF2L1 SDF4 SDHC SEC13 SEC22B SEC23A SEC23B SEC61B SEL1L SELENOH SELPLG SERPINB6 SF1 SF3A1 SF3A3 SF3B1 SF3B3 SF3B4 SF3B5 SFN SFR1 SFXN1 SFXN3 SGPL1 SGTA SH3GL1 SH3KBP1 SH3RF2 SHARPIN SIRT2 SKIC8 SKP1 SLA SLC12A2 SLC16A1 SLC16A3 SLC25A1 SLC25A11 SLC25A13 SLC25A22 SLC25A24 SLC2A3 SLC33A1 SLC35B2 SLC38A10 SLC39A7 SLC3A2 SLC43A3 SLC7A5 SLIRP SMARCA4 SMARCC1 SMARCC2 SMARCE1 SMC1A SMC3 SMIM11 SMNDC1 SMU1 SMURF1 SNF8 SNRNP200 SNRNP40 SNRNP70 SNRPA1 SNRPB2 SNRPD1 SNRPD3 SNRPE SNRPF SNRPG SNU13 SNW1 SNX18 SNX2 SNX27 SNX3 SOAT2 SOCS2 SOCS6 SOD2 SP110 SPCS1 SPCS2 SPCS3 SPECC1 SPECC1L SPN SPPL2A SREK1IP1 SRI SRM SRPRB SRSF3 SRSF4 SRSF5 SRSF6 SRSF9 SSB SSR3 SSU72 ST13 STAG3 STAMBPL1 STARD8 STIM1 STK17B STK3 STK4 STMN1 STMN2 STRA6 STRN3 STT3A STT3B STX18 STX4 STX8 SUCLA2 SUCLG1 SUCLG2 SUGT1 SUMF2 SUMO1 SURF1 SURF4 SUSD6 SYNJ2BP SYPL1 TACC3 TAP1 TAPT1 TARS1 TBC1D1 TBCA TBCB TBCD TBK1 TBL1X TBXT TCEA1 TCOF1 TECR TESPA1 TEX101 TGFBR1 THEM6 THOC1 THOC2 THRAP3 THUMPD1 THUMPD3 TIMCC TIMM17B TIMM44 TIPRL TLE3 TM9SF2 TM9SF3 TMCO1 TMED2 TMED4 TMED5 TMED9 TMEM109 TMEM11 TMEM165 TMEM192 TMEM209 TMEM214 TMEM236 TMEM33 TMEM43 TMEM59 TMPO TMSB10 TMX1 TMX3 TMX4 TNFAIP8 TNIP1 TNK2 TNPO3 TOE1 TOLLIP TOM1 TOM1L2 TOMM20 TOMM22 TOMM34 TOMM40 TOMM70 TOP1 TOP2A TOR1AIP1 TPD52L2 TPH1 TPR TPT1 TPX2 TRABD TRAM1 TRAPPC3 TRIM23 TRIP13 TRMT112 TRPM8 TRPV2 TSLIG3A TSLIG3B TST TTF2 TUBB6 TUBG1 TUBGCP3 TUSC3 TXNDC17 TXNDC5 TYMS U2AF1 UBA2 UBA6 UBAC2 UBAP1 UBE2I UBE2J1 UBE2K UBE2L3 UBE2M UBE2N UBE2Q1 UBE3C UBQLN1 UBR4 UBXN1 UBXN7 UCHL5 UCK2 UFM1 UNC13D UPF1 UPP2 UQCR10 UQCRC1 UQCRFS1 USO1 USP10 USP14 USP18 USP24 USP39 USP4 USP8 USP9X VAC14 VAMP7 VAMP8 VAPA VAPB VASP VAT1 VAV1 VBP1 VGLL1 VIL1 VMA21 VMA22 VPS25 VPS26B VPS29 VPS35 VPS37A VPS37C VPS4A VPS4B VTI1B WASF2 WASHC3 WBP2 WDHD1 WDR18 WDR5 WDR62 WDTC1 XAF1 XPNPEP1 XPR1 XRCC5 XRCC6 XRN1 XRN2 YARS1 YARS2 YME1L1 YY1 ZC3H11A ZC3H4 ZC3H6 ZDHHC2 ZDHHC21 ZFP28 ZMPSTE24 ZNF207 ZNF512 ZNRD2 ZW10 ZWINT ZYX
